Source: Rummagene, which extracts columns of genes from supplementary tables. Genes are given as human symbols even where the study used another organism, and not in the table's order.

Genes (7): CSNK2B WDR36 TBL3 HEATR1 NOL6 WDR43 MPHOSPH10
Column: 41467_2021_24473_MOESM10_ESM.xlsx-Fig_3b-Unnamed_5

Genes (5): CD226 KLRD1 JAML SEMA4D KLRK1
Column: 41467_2021_24473_MOESM10_ESM.xlsx-Fig_6c-Unnamed_10

Paper: PMC8277781
